Paper: PMC11166362
Gene lists read by software from the paper's tables and supplementary files (Rummagene). Names were converted to human gene symbols, whatever the organism studied; row order is not kept.

Column: ACEL-23-e14114-s001.pdf-0-GPX2
Genes (10): GLRX GLRX2 GLRX3 GPX3 GPX4 GPX5 GPX6 SOD1 SOD2 SOD3

Column: ACEL-23-e14114-s001.pdf-0-ENSG00000176153
Genes (15): GLRX GLRX2 GLRX3 GPX3 GPX4 GPX7 GPX8 PRDX1 PRDX2 PRDX3 PRDX4 PRDX5 PRDX6 SOD1 SOD3

Column: ACEL-23-e14114-s001.pdf-14-CAT; ACEL-23-e14114-s001.pdf-15-CAT; ACEL-23-e14114-s001.pdf-16-CAT; ACEL-23-e14114-s001.pdf-17-CAT; ACEL-23-e14114-s001.pdf-18-CAT; and 1 more
Genes (12): GLRX GLRX2 GLRX3 GPX1 GPX2 GPX3 GPX4 GPX5 GPX6 SOD1 SOD2 SOD3

Column: ACEL-23-e14114-s001.pdf-14-ENSG00000121691; ACEL-23-e14114-s001.pdf-15-ENSG00000121691; ACEL-23-e14114-s001.pdf-16-ENSG00000121691; ACEL-23-e14114-s001.pdf-17-ENSG00000121691; ACEL-23-e14114-s001.pdf-18-ENSG00000121691; and 1 more
Genes (19): GLRX GLRX2 GLRX3 GPX1 GPX2 GPX3 GPX4 GPX7 GPX8 PRDX1 PRDX2 PRDX3 PRDX4 PRDX5 PRDX6 SOD1 SOD3 TXN TXN2
